Paper: PMC10845915
Source: Rummagene, which extracts columns of genes from supplementary tables. Genes are given as human symbols even where the study used another organism, and not in the table's order.

Column: main.nxml-Table_1-Closest_gene
Genes (5): SETD1A, FBXL19, NUCKS1, BAG3, SNCA

Column: mmc2.xlsx-Sheet1-nearest_gene
Genes (60): SH2B1, CCAR2, DTX3L, ZKSCAN8, BAG3, CRLS1, TMEM248, CUEDC2, DLST, ITPKB, ZNF165, MAP4K4, SGF29, TRIM26, FAM162A, DEPDC1B, SNX20, NMD3, STX4, MALSU1, MAP4K5, DGKQ, NUP42, GBF1, SLC50A1, KPNA1, GPR65, VAMP4, MED13, KLHDC8B, FGF20, H2BC13, SETD1A, KLHL7, IHO1, ATP2A1, BCL7C, TYW1, WDR5B, WDR6, ZNF646, TUFM, C8orf58, CYLD, PPIP5K2, NUCKS1, RABGEF1, UBE2R2, SNCA, ZSCAN16, GUSB, NOD2, KCTD7, B3GALNT1, FBXL19, LCORL, MEX3C, AREL1, JADE2, LRRK2

Column: mmc3.xlsx-73_SNPs-expressed_in_microglia-geneSymbol
Genes (275): IRF1, NR3C1, PTEN, SP1, NFKB1, ZBTB18, ATF6, YY1, MAFF, ZNF143, HSF1, CREB3, SREBF1, TAL1, CTCF, RUNX1, RAD21, TCF3, TCF12, ESR1, PPARA, GLI1, NFAT5, IRF3, GLIS2, KLF1, MYC, STAT2, TFAP2A, ZNF652, NFIL3, MYEF2, PAX6, MAF, SMAD4, MITF, NR3C2, BATF3, SMAD3, ZBTB4, DLX2, ETV1, PRDM1, NFIB, HIVEP1, RARA, PLAGL1, DBP, NR1H2, PROX1, ZNF263, KLF6, GTF3C2, HERPUD1, RXRA, CREM, JUN, ASCL2, TBP, NR2C2, TRIM28, CENPB, CREB1, ZNF282, TFAP2E, NFYA, ZNF35, ZNF423, NR2F6, DDIT3, POU6F1, FOXJ2, NFE2L2, NR1I3, BBX, NR2C1, MSX2, TP63, NHLH1, TGIF1, NR1I2, CREB3L2, NR1D1, IRF5, NFIC, EGR2, PLAG1, MYBL1, MAFB, TFAP4, ELK1, MAFG, ZNF524, STAT5B, NFYC, ATF7, NFE2, STAT3, MEF2B, E2F6, SOX9, E2F3, ESRRG, CCNT2, PATZ1, HBP1, BHLHE40, POU2F2, ZNF589, SIN3A, STAT1, SPI1, RUNX3, RXRB, PKNOX1, ZBTB7B, ZFX, E4F1, MEIS3, KLF8, SREBF2, KLF7, FOXG1, TEF, ZNF281, RELA, BCL3, SPIB, ESRRA, NFIA, JUND, HIC2, ETV5, NFATC1, USF2, TFEB, RARB, E2F5, TEAD2, KLF13, ZNF350, ARNT2, MEF2A, E2F1, MTF1, SETDB1, LMO2, KLF4, IRF9, FOXJ3, IRF4, CHD2, REST, ZKSCAN3, BRCA1, NFKB2, HIVEP2, ETS2, BCLAF1, POU3F1, KLF5, GLIS3, MYBL2, KLF12, FOXP1, TGIF2, ITGB2, ELK4, BACH1, TAF1, ATF5, GMEB2, RORA, ZNF628, RFX1, SP2, E2F2, IKZF2, TFCP2, HDAC2, TCF4, HLF, IRF8, ZSCAN16, XBP1, REL, CEBPB, HMGA1, ZBTB14, PBX3, RFX2, ELF1, ZNF219, YBX1, RFX3, FOXO4, SNAI1, EGR3, OSR2, SMARCB1, ZEB1, ATF2, EP300, ETV4, NR2F1, PPARD, MBD2, BATF, ELF2, CBX5, MEIS1, NRF1, ZNF784, FLI1, EGR4, SP4, ERF, E2F4, SP3, SOX10, MEF2C, FOXH1, ATF1, FOXO1, ELK3, TFE3, RBPJ, HIC1, RARG, ZNF740, THAP1, ONECUT2, PPARG, ZNF148, POU2F1, ETS1, ALX4, MAZ, NFIX, CEBPZ, YY2, ETV6, JDP2, ZNF713, MZF1, KLF3, ZBTB7A, HINFP, MECP2, RUNX2, SIRT6, MGA, USF1, POLR3A, HEY1, VDR, GRHL1, STAT5A, FOXK1, NR4A1, MAFK, SMC3, IRF7, TCF7, IRF2, FOXO3, CREB5, TP73, ZNF333, ATF3, TFCP2L1, RREB1, EGR1, GABPA, SOX8

Column: mmc3.xlsx-rs2737004_rs2619356-geneSymbol
Genes (27): ETS1, HSF1, MAF, MGA, CEBPE, HSF4, E2F3, CTCF, STAT1, HSF2, SOX9, RAD21, E2F2, TBX19, ZNF384, GZF1, CHD2, CEBPB, TP53, HLF, DBP, TFCP2, SP100, ZNF784, STAT3, BPTF, ARHGEF12
